Source: Rummagene, which extracts columns of genes from supplementary tables. Genes are given as human symbols even where the study used another organism, and not in the table's order.

Genes (31): AKR1B10, AKR1C1, AKR1C2, AKR1C3, AKR1C4, CBR1, DHRS1, DHRS9, FAR2, GAPDH, HSD11B1, HSD11B2, HSD17B10, HSD17B12, HSD17B2, HSD17B3, HSD17B6, HSD17B7, HSD3B1, HSD3B2, HSD3B7, KDSR, NSDHL, RDH10, RDH11, RDH14, RDH16, RDH5, SDR16C5, SRD5A1, SRD5A3
Column: bgy065_suppl_supplementary_table_1.xlsx-SuppTable_1-Gene_Name
Caption: Expression Assay kit (Applied Biosystems, Foster City, CA) as per the manufacturer’s protocol (see **Supplementary Table 1**)  Click here for additional data file

Paper: PMC6067128
